Paper: PMC8650575
Source: Rummagene, which extracts columns of genes from supplementary tables. Genes are given as human symbols even where the study used another organism, and not in the table's order.

Column: TRA-22-397-s007.xlsx-Sheet1-Unnamed_3
Caption: highly conserved genes, corresponding to 267 human orthologues associated with 87 distinct diseases (Table **S2**)  Table S2 Orthologues of screen candidates and associated human diseases  Click here for additional data file
Genes (264): CDC50B H4C4 KLHDC2 PIKFYVE PSTPIP2 OPHN1 AK2 CLCN3 CCNE1 OGG1 TBC1D15 ZDHHC7 CHN2 ZFP42 TFEC MAPK8 RASA3 ARHGAP9 LRPPRC ARHGAP21 USF1 RPS6KA5 TXNRD3 PCSK9 GOLGA7B MTRR EDF1 SMARCC1 TM7SF2 HUNK ARHGAP26 MAPK11 MBTPS1 PLS1 PLS3 ARAP1 USF2 CLCN6 AKAP13 ARHGEF3 ZFYVE16 SGSM1 GOSR1 RAP1GDS1 G3BP1 RBSN KMO UBA3 TGFBRAP1 ARHGAP42 ENPEP PRKX CLCN5 H4C9 NPEPPS G6PD CLCNKB VPS25 CCNB1 LBR ARHGAP15 H4C16 CLCN4 PPP2R2D YY1 LNPEP LEO1 CCNO SLC9A8 PFDN1 MOCS3 CABIN1 SACM1L HNRNPA0 PPP2R2B TRMT10A ANPEP ERAP1 COQ6 RACGAP1 USP1 NMNAT2 RPS6KA4 VBP1 CYP26A1 RPS6KA1 TRMT10C BICC1 IMPACT ARHGEF11 ERAP2 NCBP1 SUPT3H PFDN5 SMARCC2 H4C13 ZFYVE9 MAPK7 RASAL2 CLCNKA MITF ARFGAP2 PDXK SGSM2 SMARCB1 HNRNPD USP46 PSTPIP1 SLC9A5 HIRA ARFGAP3 ADAP2 ZDHHC21 NMNAT3 SLC9A6 PPP2R2A ARHGEF2 MAPK9 INO80B CLCN7 ARHGAP45 AP2B1 RASA2 MMS19 H6PD PRKACG AIFM1 VPS54 RPS6KA6 PRKG2 SLC9A1 PRKAA2 TRAF3IP3 TRHDE NF1 CCNB3 DMPK ADAP1 TPRKB MAPK12 ARHGEF18 ARHGAP23 TFE3 TXNRD2 TBC1D25 ARHGAP12 RASAL3 AVL9 SMAP1 CHN1 H4C1 RNF40 RPS6KA3 PFDN2 CYP26B1 HNRNPAB DAB2IP CCNF EXOC5 SLMAP CNOT7 ARHGAP10 MAPK10 SLC9A9 GDAP1 BIN3 ARAP2 SIRT4 USP10 SLC9A2 CDC50A H4C14 H4C8 RASA1 GOLPH3 HNRNPDL H4C2 WDR48 PACSIN1 LCP1 YY2 POMT2 PACSIN3 INPP5F PRKACB NMNAT1 MAPK14 GET1 GSR H4C5 RANGRF GOLPH3L POMT1 PRKG1 GET3 H4C6 GIT2 H4C12 HCFC1 RPS6KA2 SLC9A3 AP4B1 RRAGA ARHGAP27 ZFYVE28 NET1 PFDN6 UBR2 CCNB2 SRFBP1 SLC9A4 AGAP2 PELO ARHGEF12 SIRT1 HDLBP DHCR7 TFEB RNF20 TXNRD1 ARHGAP35 RASAL1 PRKACA ZDHHC15 ARRDC3 RASA4 CYP26C1 H4C11 CNOT8 GPLD1 APRT LVRN GIT1 AGAP1 RGP1 H4C7 SLC9A7 CLCN2 GSTZ1 DLD CEP170 CCNE2 TBCC CLCN1 UBA5 AP1B1 RBBP5 ZFYVE21 CCDC136 FBXO42 PSAT1 H4C3 SIRT5 UBR1 CCNA2 TXNIP GMIP PACSIN2 MAPK13 GOLGA7 ARHGEF28 PPP2R2C RRAGB SYNGAP1
